Paper: PMC5788382
Source: Rummagene, which extracts columns of genes from supplementary tables. Genes are given as human symbols even where the study used another organism, and not in the table's order.

Column: pone.0192082.s004.xlsx-E_coli_vs_HC-gene
Caption: pronounced differential gene expression differences were in the Shigella and rotavirus groups (Fig 2A, **S2 Table**)  Differentially expressed gene lists.(XLSX)  Click here for additional data file
Genes (5): SIGLEC1, MCEMP1, VWCE, SPP1, PDZK1IP1

Column: pone.0192082.s004.xlsx-Salmonella_vs_HC-gene
Caption: pronounced differential gene expression differences were in the Shigella and rotavirus groups (Fig 2A, **S2 Table**)  Differentially expressed gene lists.(XLSX)  Click here for additional data file
Genes (75): RIMBP2, SDC3, GPR84, MUC1, SMIM43, CD177, NKX3-1, TIGD3, IFI6, MYBPH, COL1A1, SHISA8, ZDHHC19, FCGR1A, ERFE, VPREB1, C1QA, NECTIN2, CD300LD, IL27, ANGPT1, GBP1, HTR3A, KNDC1, CROCC2, PDCD1LG2, SERPING1, SDC2, MCEMP1, COCH, TNFAIP6, ANXA3, FBXO6, PHF24, SLAMF8, TGM3, KCNG1, CHI3L1, BMX, FFAR3, IFI44, S100A12, VAMP5, C2, NAIP, JPH4, OPLAH, GRIN3A, CLEC4D, ENTPD2, ACOD1, LCNL1, C1QB, SEPTIN4, SCARF1, MMP19, MYOF, CD274, SIGLEC1, S100A8, C1QC, TCN2, FLVCR2, DRC8, ANKRD22, LIPM, TMEM119, BATF2, FAM20A, CACNA1E, SPATC1, SPP1, GRAMD1C, SLC26A8, CLEC5A

Column: pone.0192082.s004.xlsx-Shigella_vs_HC-gene
Caption: pronounced differential gene expression differences were in the Shigella and rotavirus groups (Fig 2A, **S2 Table**)  Differentially expressed gene lists.(XLSX)  Click here for additional data file
Genes (182): CHMP4C, MS4A2, CYP19A1, GRB10, SHOC1, CD177, LILRA5, NPIPB15, PROK2, RGL4, INSC, PHF24, TRIM71, MYBPH, CHAC1, ANGPT1, LILRA6, PSTPIP2, SPP1, OLFML2B, OSM, IL18RAP, SYN2, GALNT14, CYP4F12, ITGB8, HP, SDC2, SLC1A3, OPLAH, CXCL8, TBC1D8, GJB6, MMP9, RAB19, LRRN1, PLBD1, TLR5, SHROOM4, DRC8, PTGDR2, DLC1, NECTIN2, HPGD, IL10, SMIM43, ICAM5, PPARG, CD300LD, ATP9A, HPD, IL18R1, EXOSC4, ANXA3, CYSTM1, DACH1, TIGD3, TDRD9, FCAR, OLIG2, SLAMF8, PFKFB2, MCEMP1, FFAR3, MAPK14, GPR15, FCGR1A, ADGRE3, UNC5A, METTL9, UPP1, DDIAS, AP3B2, S100A8, FLVCR2, HGF, LOXL1, C1QB, SH3PXD2B, SLC51A, NKX3-1, MARCO, CKAP4, GPER1, TMT1B, NAIP, CEACAM1, SLC26A8, CLEC4D, EPHB1, SORT1, TRPM2, OLAH, TCN2, TSPO, SEMA6B, CCR3, STOM, MGAM, PDGFC, NR2E1, C2, ENHO, PGD, MS4A4A, MAP2K6, S100A12, G0S2, RSPH9, CASS4, GPR141, DPEP3, SDC3, MMP19, FOLR3, ADAMTS3, ZDHHC19, SOCS3, GPR42, SPATC1, TGM3, PFKFB3, GRAMD1C, PHOSPHO1, COX6B2, CHI3L1, ITGA7, ALPL, S100A9, SMPDL3A, CST7, COL23A1, ACSS3, ADM, BMX, KLF14, TEAD3, CACNA1E, ANKRD34B, TIPE3, GPR160, PADI4, GPR84, IL27, RETN, FAM20A, C1QA, ANKRD22, CYP1B1, ST3GAL4, PNPLA1, DYSF, CLEC5A, VNN1, GADD45A, CD59, RIMBP2, ACOX2, ENTPD2, NRCAM, PDCD1LG2, KL, ARG1, CR1, KY, C3AR1, NSUN7, NME8, C1QC, CA4, TSPEAR, FGF13, SLC2A3, HK3, NLRC4, PADI2, NUPR1, GYG1, ENTPD7, LIPM, PGLYRP1, BPI

Column: pone.0192082.s004.xlsx-rotavirus_vs_HC-gene
Caption: pronounced differential gene expression differences were in the Shigella and rotavirus groups (Fig 2A, **S2 Table**)  Differentially expressed gene lists.(XLSX)  Click here for additional data file
Genes (208): EXOC3L1, MAP2K6, KIF18B, COL1A1, ETV7, APOBEC3A, TMEM119, SDC2, CLC, IL4I1, HPN, IFI35, NEURL3, LGALS3BP, IFITM1, TRIM6, GBP6, SAMD4A, AIM2, VSIG8, KCND1, IL1RN, FFAR3, OTOF, ABCA1, SLC12A8, FAP, OAS2, MX2, ISG15, FRMD3, CACNA1A, CREB3L3, SIGLEC1, FILIP1L, ZNF684, IFITM3, CXCL11, SPP1, TFF3, INSC, OAS3, NT5DC4, JPH4, NCOA7, EPSTI1, PBK, CD274, PRSS33, TNFAIP6, HERC5, ZCCHC2, P2RY6, ELOVL3, CXCL10, PTGDR2, GRIN2D, HTR3A, IL5RA, SPATS2L, OLIG2, CD1E, UBQLNL, CHRNB2, IFIH1, DDX60, C1QB, PARP12, CLEC9A, EPHB2, FBXO6, UPK3A, SAMD9, PMP22, CMPK2, KCTD19, HSPB9, CLEC4C, HES4, DHX58, SMTNL1, HESX1, MT2A, NPIPB15, TCN2, IFT56, TMEM132D, USP18, SLC52A1, JUP, GALM, FBXO39, H2BC18, CASP5, NOTCH3, LIF, SLC5A9, SORCS2, CIMAP1B, RUFY4, LY6E, LCNL1, ZBP1, NUPR1, SAMD9L, ENTPD2, DDX60L, ALOX15, HERC6, EIF2AK2, PKD2L1, H4C4, IFI6, SEPTIN4, TFEC, IFI44L, CACNG6, HELZ2, TMOD1, IFIT2, IFIT1, TSPAN16, H2BC17, MGAM2, CLEC2L, KIAA0319L, IFI44, C1QA, PI3, OASL, H2AC7, KLHDC8B, RTP4, LAMP3, TDRD7, IHO1, TTC21A, KIAA1958, NT5C3A, VSIG10L, SLC26A8, PTPRU, MSR1, MYBPC3, GBP3, AANAT, LOXHD1, AGRN, SERPING1, XAF1, PLSCR1, C2, MOV10, OAS1, ATF3, GRAMD1B, BATF2, TMEM255A, H1-0, IFI27, OLFM1, CCL8, PHF24, IFIT3, DZIP1L, IL27, IL34, RNASE1, SEMA3B, PDCD1LG2, ASPRV1, MDK, HBA1, BCL2L14, SIGLEC8, TNFSF10, LRRC37A3, RIN2, SPATA32, TIMM10, SCO2, NTNG2, NEXN, DNAAF1, IFIT5, PLAAT5, IRF7, RSPH9, C3AR1, DRC1, TUBB2A, ANGPT1, DOCK4, GRIN3A, NRCAM, H4C8, AXL, PDZK1IP1, SFRP2, RNF213, C1QC, RSAD2, MX1, CA12, ZNF366, RIGI, PNPT1, OR2B6
